Paper: PMC12789575
Source: Rummagene, which extracts columns of genes from supplementary tables. Genes are given as human symbols even where the study used another organism, and not in the table's order.

Column: 41467_2025_67035_MOESM1_ESM.pdf-1-Gene
Genes (8): COL4A2, EFEMP1, IBSP, PLCB1, RYR3, SCUBE3, SPARCL1, TNC
